Gene lists read by software from the paper's tables and supplementary files (Rummagene). Names were converted to human gene symbols, whatever the organism studied; row order is not kept.

Genes (1631): AAAS, AACS, AARS1, ABCB7, ABCC1, ABCD3, ABCE1, ABCF1, ABCF2, ABLIM1, ABR, ACAA1, ACAA2, ACACA, ACADS, ACADVL, ACAP2, ACAT1, ACLY, ACO1, ACO2, ACOT13, ACOT7, ACOT8, ACOT9, ACOX1, ACSF2, ACSL1, ACSL3, ACSL4, ACSS1, ACSS2, ACTA1, ACTB, ACTC1, ACTMAP, ACTN1, ACTN4, ACTR2, ACTR3, ADAM10, ADAR, ADD1, ADD3, ADH5, ADISSP, ADK, ADRM1, ADSL, ADSS1, ADSS2, AFAP1, AGFG1, AGPS, AGR2, AHCY, AHCYL1, AHNAK, AHNAK2, AHR, AHRR, AHSA1, AIFM1, AIMP2, AK2, AKAP1, AKAP12, AKAP13, AKR1A1, AKR1B1, AKR1B10, AKR1B15, AKR1C1, AKR1C2, AKR1C3, AKT1S1, ALCAM, ALDH1A1, ALDH1B1, ALDH2, ALDH3A1, ALDH3A2, ALDH3B1, ALDH4A1, ALDH5A1, ALDH7A1, ALDH9A1, ALDOA, ALG2, ALG5, ANAPC4, ANAPC7, ANK3, ANO6, ANXA1, ANXA10, ANXA2, ANXA4, ANXA6, AP1B1, AP1G1, AP1M1, AP2A1, AP2M1, AP2S1, AP3B1, AP3D1, ARAP3, ARCN1, ARF6, ARHGAP18, ARHGAP35, ARHGDIA, ARHGEF10, ARHGEF18, ARID2, ARL2, ARL6IP5, ARNT, ARNT2, ARPC1B, ARPC2, ARPC3, ASAP1, ASL, ASMTL, ASNS, ASPH, ATAD3A, ATAT1, ATG3, ATIC, ATL3, ATP2B1, ATP5F1A, ATP5F1B, ATP5IF1, ATP5MG, ATP5PD, ATP5PF, ATP5PO, ATP6V1A, ATP6V1B2, ATP6V1E1, ATP7A, ATP9A, ATRX, ATXN2L, AUH, AURKA, B2M, BACC1, BAG2, BAG4, BAG6, BAZ1A, BAZ1B, BCAP31, BCAS3, BCAT2, BEND3, BICC1, BIN1, BIRC6, BLVRA, BLVRB, BPHL, BPNT1, BPTF, BRCC3, BRD1, BRD3, BRPF1, BRPF3, BTF3, BTF3L4, BUB3, BZW1, BZW2, C8orf33, CA12, CAB39, CAD, CALD1, CALM1, CALM2, CALM3, CALU, CAMK2D, CAMK2G, CAMLG, CAND1, CAP1, CAPG, CAPN1, CAPN2, CAPNS1, CAPZA2, CAPZB, CARHSP1, CARMIL1, CARS1, CASK, CASP7, CAST, CAT, CAV1, CAVIN1, CAVIN2, CBFB, CBX3, CCDC22, CCDC47, CCNB1, CCT2, CCT3, CCT6A, CCT7, CCT8, CD2AP, CD59, CD9, CDC42, CDC42EP4, CDC5L, CDK1, CDK4, CDK5, CDV3, CEMIP2, CEP152, CEP170, CEP68, CEP97, CERT1, CES1, CFL1, CHCHD3, CHMP1B, CHMP2A, CHMP2B, CHMP4B, CHORDC1, CIAPIN1, CIP2A, CISD1, CISD2, CIT, CKAP4, CKAP5, CLASP1, CLASP2, CLIC1, CLIC4, CLINT1, CLIP1, CLIP2, CLPB, CLPP, CLTB, CLTC, CLUH, CLYBL, CMIP, CMTR1, CNDP2, CNN2, CNN3, CNOT1, CNOT12, CNOT3, CNOT7, CNP, CNTN1, COASY, COG4, COG5, COMMD10, COMMD2, COMMD3, COPA, COPB1, COPE, CORO1B, CORO1C, CORO2A, COX17, COX4I1, COX5A, COX5B, COX7A2L, CPD, CPNE3, CPPED1, CPS1, CPT2, CRAT, CREB3L2, CREBBP, CRIP1, CROT, CRYZ, CS, CSDE1, CSE1L, CSRP1, CTH, CTNNA1, CTNND1, CTSB, CTSC, CTSD, CTTN, CUL1, CUL5, CXCL5, CXXC1, CYB5A, CYB5B, CYB5R3, CYC1, CYFIP1, CYP24A1, CYP4F11, D2HGDH, DAP3, DARS1, DBI, DBNL, DCD, DCPS, DCTD, DCTN2, DDB1, DDX1, DDX17, DDX18, DDX19A, DDX20, DDX21, DDX39A, DDX39B, DDX3X, DDX46, DDX60, DECR1, DECR2, DENND1A, DENR, DHRSX, DHX15, DHX29, DHX36, DHX9, DIAPH1, DIP2B, DIS3L2, DKC1, DLAT, DLD, DLG5, DMAP1, DMXL2, DNAJA1, DNAJB1, DNAJB12, DNAJB4, DNAJC1, DNAJC10, DNAJC13, DNAJC7, DNAJC9, DNM1, DNM1L, DNM2, DOCK5, DOCK6, DRG1, DRG2, DSG1, DSG2, DSP, DSTN, DTX3L, DTYMK, DUS2, DYNC1H1, DYNC1I2, DYNC1LI1, EARS2, ECD, ECH1, ECHDC1, ECHS1, ECI2, ECPAS, EDC4, EDF1, EEF1A1, EEF1B2, EEF1D, EEF1E1, EEF1G, EEF2, EEFSEC, EFHD2, EFL1, EHBP1, EHD1, EHD2, EHHADH, EHMT1, EIF2AK2, EIF2B1, EIF2S2, EIF2S3, EIF3A, EIF3B, EIF3C, EIF3D, EIF3L, EIF3M, EIF4A1, EIF4A2, EIF4A3, EIF4B, EIF4E, EIF4G1, EIF4G2, EIF5A, EIF5B, EIPR1, ELAC2, ELP3, ELP4, EMC3, EMC8, EMG1, EML4, ENO1, ENO2, EP300, EPB41L1, EPB41L2, EPC2, EPHX1, EPN2, EPRS1, EPS15, EPS15L1, EPS8L2, ERC1, ERGIC1, ERGIC3, ERH, ERO1A, ERP29, ERP44, ESF1, ESYT1, ESYT2, ETFA, ETHE1, EXOC3, EXOC4, EXOC8, EXOG, EXOSC2, EXOSC5, EXT2, EYA3, EZR, F11R, FADS1, FAF2, FAH, FAHD1, FAHD2A, FAM107B, FAM114A1, FAM120A, FAM185A, FARSA, FARSB, FASN, FASTKD1, FASTKD4, FAU, FBL, FBXL20, FCHO2, FEN1, FGA, FGD6, FH, FHL1, FHOD1, FKBP1A, FKBP2, FKBP3, FKBP4, FKBP9, FLNA, FLNB, FNDC3A, FOCAD, FSCN1, FTSJ3, FUBP1, FXR1, G3BP1, G3BP2, G6PD, GAA, GALM, GAPDH, GARS1, GART, GBE1, GBP1, GCLC, GCN1, GDI1, GDI2, GDPD1, GEMIN5, GEMIN8, GFPT1, GFPT2, GGA3, GGCT, GGPS1, GIGYF2, GIT1, GLG1, GLO1, GLOD4, GLRX, GLS, GLT8D1, GLUD1, GMPR2, GNL1, GNPAT, GNPNAT1, GOLGA3, GOLGB1, GORASP2, GOSR1, GOT2, GPCPD1, GPD2, GPHN, GPI, GPRC5A, GRB2, GRHPR, GSDME, GSK3A, GSR, GSTM3, GSTO1, GTF2E2, GTF2F1, GTF3C4, GTF3C6, GTPBP4, GYG1, GYS1, H1-0, H1-10, H1-4, H2AJ, H2AZ1, H2BC12, H2BC13, H2BC14, H2BC17, H2BC26, H2BC3, H2BC5, H3-3A, H3-4, H3C1, H3C15, H4C1, H4C7, HACD2, HADH, HADHA, HADHB, HAGH, HARS1, HARS2, HAUS3, HBA1, HCCS, HCFC1, HDAC7, HDGFL2, HDHD3, HDLBP, HEATR1, HEBP2, HELZ2, HERC1, HERC4, HIBCH, HINT1, HK1, HKDC1, HMGB1, HMGB2, HMGCL, HMGCS1, HMOX2, HNRNPA1, HNRNPA2B1, HNRNPA3, HNRNPC, HNRNPD, HNRNPH2, HNRNPK, HNRNPL, HNRNPLL, HNRNPM, HNRNPR, HNRNPU, HP1BP3, HPCAL1, HPGD, HPS5, HS2ST1, HSD17B10, HSD17B11, HSD17B4, HSP90AA1, HSP90AB1, HSP90B1, HSPA1A, HSPA1B, HSPA2, HSPA4, HSPA4L, HSPA5, HSPA8, HSPA9, HSPD1, HSPE1, HSPH1, HTT, HUWE1, IARS1, IARS2, IBTK, IDE, IDH1, IDH2, IDH3A, IDH3B, IDH3G, IFI16, IFIT1, IFIT2, IFIT5, IFT38, IGF2BP1, IGF2R, IGFBP4, IK, IKBKB, IL18, ILF2, ILK, IMMT, IMPDH1, IMPDH2, INF2, ING3, ING4, INPP4B, INPPL1, INTS4, IPO7, IQGAP1, IQGAP2, IRF3, ISG15, ITGA5, ITGB1, ITGB5, ITPR3, ITPRID2, ITSN1, IVD, JADE2, JAGN1, KANK1, KANK2, KANSL1, KANSL1L, KARS1, KAT5, KAT6B, KAT7, KDM3B, KHSRP, KIAA0232, KIAA1217, KIDINS220, KIF11, KIF4A, KIF4B, KIF5B, KIFBP, KIFC3, KLC2, KLHL11, KMT2D, KMT5B, KPNA2, KPNB1, KRT18, KRT7, KRT8, KRT81, KTN1, KYAT3, KYNU, L2HGDH, L3HYPDH, LACTB, LACTB2, LAP3, LARP1, LARP7, LASP1, LBR, LCLAT1, LDHA, LDHB, LIG3, LIMA1, LIN54, LMNA, LMO7, LNPK, LONP1, LPCAT1, LPGAT1, LPP, LRPPRC, LRRC20, LRRC47, LRRC59, LRRFIP1, LRRK1, LSM14A, LSM6, LTA4H, LTN1, LUZP1, LXN, LYPLA1, LYPLA2, LYPLAL1, MACF1, MACROH2A1, MACROH2A2, MAGED1, MAML1, MAOA, MAP1B, MAP2, MAP2K1, MAP2K4, MAP4, MAP4K5, MAP7, MAP7D3, MAPK7, MAPRE1, MAPRE2, MARCKS, MARK3, MARS1, MAT2A, MAT2B, MATR3, MAVS, MBOAT7, MCAT, MCCC2, MCM2, MCM3, MCM5, MCM6, MCM7, MCTS1, MDH1, MDH2, MDN1, ME1, ME2, MECP2, MED6, MEF2D, MEMO1, MET, METAP1, METAP2, METTL25B, MIA2, MIF, MISP, MIX23, MKI67, MLEC, MLLT1, MLLT11, MMS19, MOB1A, MOB1B, MOB4, MOV10, MPHOSPH10, MRE11, MRPL11, MRPL37, MRPL38, MRPL47, MRPL58, MRPS22, MRPS7, MRTFB, MSH6, MT-ATP8, MTA2, MTCH2, MTCL1, MTDH, MTHFD1, MTHFS, MTLN, MTMR12, MTOR, MTPN, MTREX, MTX1, MUC5AC, MUC5B, MUL1, MVD, MVP, MX1, MYBL1, MYEF2, MYH10, MYH9, MYL6, MYL6B, MYO19, MYO1B, MYO1C, MYO1E, MYO6, MYO9B, MYOF, NAA15, NAA30, NAA50, NACA, NADK2, NAE1, NAMPT, NANS, NAP1L1, NAP1L4, NARF, NARS1, NASP, NAT1, NAT10, NAXE, NBAS, NCAPG, NCBP1, NCOA2, NCOA3, NCOA7, NDUFA12, NDUFB3, NDUFV1, NDUFV2, NEDD4, NEDD8, NEK9, NEMF, NFKB2, NIBAN2, NIP7, NIPSNAP1, NIPSNAP3A, NKRF, NLRX1, NME1, NME2, NMT1, NMT2, NNMT, NNT, NOC3L, NOLC1, NONO, NOP16, NOP2, NOP56, NOP58, NOSIP, NPEPPS, NPLOC4, NPM1, NQO1, NRDC, NSD2, NSDHL, NSMAF, NSUN2, NSUN3, NT5C, NT5DC1, NUB1, NUCLEOLIN, NUDCD3, NUDT16L1, NUDT9, NUFIP2, NUP133, NUP155, NUP214, NUP54, NUP88, NUP93, OAS3, OASL, OCIAD1, OCIAD2, OCRL, ODR4, OGDH, OGT, OLA1, ORC1, ORC5, OSBPL3, OSGEPL1, OSTC, OTUB1, OTUD4, OTULIN, OXA1L, OXSM, P4HB, PA2G4, PABPC1, PABPC4, PAFAH1B1, PAFAH1B2, PAICS, PAK2, PAK4, PALLD, PALS2, PANK4, PAPSS2, PARK7, PARP1, PARP14, PARP4, PARVA, PATL1, PAWR, PCBD1, PCBD2, PCBP2, PCCA, PCCB, PCID2, PCM1, PCMT1, PCNA, PDAP1, PDCD11, PDCD6IP, PDE12, PDHA1, PDIA3, PDIA4, PDLIM1, PDLIM2, PDLIM5, PDLIM7, PDPK1, PDPR, PDS5A, PDXK, PEPD, PES1, PEX19, PEX2, PFKL, PFKM, PFKP, PFN1, PGAM1, PGAM5, PGD, PGK1, PGM1, PGM2L1, PGM3, PGRMC1, PGRMC2, PHAX, PHB1, PHB2, PHF5A, PHF6, PHKA1, PHLDA1, PHLDB2, PI4KA, PIP4K2A, PIP4K2C, PITPNA, PKM, PLA2G4A, PLAA, PLEC, PLEKHG3, PLIN3, PLPP2, PLS1, PLXNB2, PMM2, PMPCA, PMPCB, PMS2, PMVK, PNPT1, POC5, POF1B, POLD2, POLDIP2, POLE4, POLR1A, POLRMT, PPA1, PPA2, PPCS, PPIA, PPIB, PPID, PPIF, PPIL3, PPIP5K2, PPL, PPM1G, PPP1CB, PPP1CC, PPP1R12A, PPP1R14A, PPP1R2, PPP1R2B, PPP1R7, PPP2R2A, PPP2R5D, PPP2R5E, PPP3CA, PPP5C, PPT1, PQBP1, PRDX1, PRDX6, PREP, PRKAA1, PRKAG1, PRKCA, PRKCSH, PRKDC, PRKRA, PRMT1, PRMT5, PRPF8, PRPS2, PRPSAP1, PRPSAP2, PRRC2A, PRRC2C, PSAP, PSAT1, PSMA1, PSMA2, PSMA3, PSMA4, PSMA7, PSMB10, PSMB2, PSMB3, PSMB5, PSMB6, PSMB9, PSMC2, PSMC4, PSMC6, PSMD11, PSMD12, PSMD14, PSMD2, PSMD3, PSMD4, PSMD7, PSME1, PSME2, PSME3IP1, PTBP1, PTBP3, PTDSS1, PTGES3, PTGR1, PTK2, PTMA, PTMS, PTPN1, PTPN11, PTPN12, PTRHD1, PTS, PUF60, PUM1, PURA, PURB, PYCR3, PYGB, PYGL, PYM1, QARS1, QDPR, RAB11B, RAB13, RAB14, RAB1A, RAB1B, RAB21, RAB27B, RAB2A, RAB34, RAB35, RAB3GAP2, RAB5C, RABEP1, RAC1, RACK1, RAD23B, RAD9A, RAE1, RAI1, RAI14, RALY, RAN, RANBP1, RANBP2, RANGAP1, RAP1GAP, RAPH1, RARS1, RARS2, RBBP4, RBBP5, RBBP7, RBBP9, RBIS, RBM17, RBM25, RBM39, RBM4, RBM47, RBX1, RCC2, RCN1, RCN2, RDH11, RDX, REEP5, RELA, RER1, RERE, RETSAT, RFC1, RFC2, RFT1, RGPD5, RGPD8, RGS10, RHOG, RHOT1, RIC8A, RICTOR, RIGI, RNASEL, RNF213, RNF216, RNF220, RNH1, RNPEP, RO60, ROCK1, ROCK2, RPA1, RPAP3, RPL10, RPL10A, RPL13, RPL13A, RPL14, RPL17, RPL18, RPL18A, RPL19, RPL21, RPL23, RPL24, RPL26, RPL27, RPL28, RPL29, RPL3, RPL30, RPL31, RPL32, RPL37, RPL38, RPL4, RPL5, RPL6, RPL7, RPL7A, RPL8, RPLP0, RPLP2, RPN1, RPN2, RPRD2, RPS10, RPS12, RPS13, RPS16, RPS19, RPS2, RPS23, RPS24, RPS25, RPS26, RPS27, RPS27A, RPS3, RPS3A, RPS4X, RPS6, RPS6KA3, RPS7, RPS8, RPS9, RPSA, RRAS2, RRBP1, RRM1, RRP12, RRP1B, RSF1, RSL1D1, RTCA, RTCB, RTN4, RUVBL1, RUVBL2, S100A10, S100A11, S100A16, S100A4, S100A6, S100P, SACK1H, SAE1, SAMHD1, SAR1A, SARNP, SAT2, SCAF1, SCFD1, SCP2, SCRIB, SCRN3, SDHA, SEC14L2, SEC14L6, SEC22A, SEC23A, SEC24C, SELENBP1, SENP6, SEPTIN2, SEPTIN7, SEPTIN9, SERBP1, SERPINB1, SERPINB3, SERPINB9, SET, SF3A1, SF3A3, SF3B2, SF3B3, SF3B5, SFPQ, SGK3, SH2D4A, SH3BGRL, SH3GL1, SH3GLB1, SH3PXD2B, SHMT1, SHMT2, SIN3A, SKIC3, SKP1, SLC12A2, SLC25A1, SLC25A24, SLC25A3, SLC25A5, SLC25A6, SLC27A2, SLC33A2, SLC3A2, SLC6A6, SLFN5, SLK, SLTM, SMAD2, SMAD4, SMAP1, SMARCA1, SMARCA2, SMARCA5, SMC1A, SMCHD1, SMG8, SMPD4, SND1, SNRPB, SNRPC, SNRPE, SNRPN, SNU13, SNX1, SNX12, SNX17, SNX5, SNX6, SNX9, SOD2, SORD, SP100, SP110, SPAG9, SPATA20, SPCS2, SPECC1, SPR, SPTAN1, SPTBN1, SQOR, SRC, SRP54, SRP68, SRP72, SRP9, SRPK1, SRPK2, SRRM1, SRRM2, SRRT, SRSF1, SRSF6, SSB, SSBP1, SSRP1, ST13, STAT1, STAT3, STAT5B, STBD1, STIP1, STK25, STK38L, STK39, STMN1, STRIP1, STRN4, STT3B, STUB1, STX7, STXBP1, STXBP3, STXBP5, SUCLG1, SUCLG2, SULT1A1, SULT1A3, SULT1A4, SUMO1, SUMO2, SUMO3, SUPT16H, SYAP1, SYMPK, SYNCRIP, SYNE2, SYNRG, SYVN1, TAF15, TAF2, TALDO1, TAMM41, TARS3, TASOR, TBC1D10B, TBC1D2, TBC1D2B, TBC1D5, TBCD, TBCE, TBL1XR1, TBL2, TCOF1, TCP1, TDRD7, TDRKH, TECR, TES, TFB2M, TFIP11, TGM2, THG1L, THOC2, THOC5, THRAP3, THTPA, THUMPD1, TIAL1, TIMELESS, TIMM50, TJP1, TJP3, TKT, TLE1, TLN1, TM9SF3, TMED10, TMED7, TMEM120A, TMEM205, TMEM245, TMEM97, TMEM9B, TMPO, TMX1, TNS3, TOMM40, TOP1, TP53I11, TPD52, TPD52L2, TPI1, TPM1, TPM3, TPM4, TPP2, TPR, TPT1, TRADD, TRAM1, TRAP1, TRIM16, TRIM21, TRIM22, TRIM25, TRIM28, TRIM33, TRIM47, TRIO, TRIP11, TRIP13, TRMT1L, TRNT1, TSFM, TSG101, TSN, TSNAX, TST, TTC1, TTC19, TUBA1B, TUBB3, TUBB4B, TUFM, TWF1, TWF2, TXLNA, TXN, TXNDC5, TXNRD1, TYW1, U2AF1, U2AF2, UACA, UBA1, UBA2, UBA52, UBAP1, UBAP2L, UBE2D3, UBE2I, UBE2L3, UBE2M, UBE2N, UBE2O, UBE2Q1, UBE2R2, UBE3A, UBFD1, UBLCP1, UBR4, UBXN4, UCHL5, UFC1, UFSP2, UGDH, UGP2, UMPS, UNC45A, UNK, UQCRH, UQCRQ, UROS, USP10, USP22, USP27X, USP3, USP36, USP8, USP9X, UTRN, UTY, VAMP3, VAPA, VAPB, VARS1, VASP, VAT1, VCL, VCP, VDAC1, VDAC2, VDAC3, VIM, VPS11, VPS13C, VPS35, VPS4B, VPS53, VTA1, VWDE, WASHC2A, WASHC2C, WASHC3, WASHC4, WBP11, WDR1, WDR18, WDR3, WDR37, WDR46, WDR6, WDR7, WDR70, WDR75, WNK1, XPNPEP1, XPO1, XPO5, XRCC4, XRCC6, YARS1, YARS2, YBX1, YBX3, YEATS4, YES1, YKT6, YTHDF1, YWHAB, YWHAE, YWHAG, YWHAZ, ZC3H15, ZC3HAV1, ZC3HAV1L, ZFR, ZMIZ1, ZMYM3, ZNF207, ZNF532, ZNF691, ZNF740, ZNHIT1, ZRANB2, ZRSR2, ZYX, ZZEF1
Column: 12967_2026_8481_MOESM4_ESM.xlsx-Table_S3-Gene_name

Genes (1199): AASDHPPT, ABCF1, ABCF2, ABHD14B, ABI1, ABI2, ACACA, ACAT1, ACBD3, ACIN1, ACLY, ACOT8, ACOT9, ACP1, ACP6, ACSF3, ACSL3, ACTA1, ACTB, ACTR2, ACTR3, ADA, ADAR, ADI1, ADO, ADRM1, ADSL, ADSS2, AFP, AGAP3, AGK, AGPAT1, AGPS, AHCY, AHCYL1, AIFM1, AIMP2, AIP, AK2, ALB, ALDH18A1, ALDH1B1, ALDH3A2, ALDH7A1, ALDOA, ALDOC, ALKBH4, ALKBH5, ALYREF, AMOT, ANAPC10, ANKRD28, ANKS1A, ANKS1B, ANP32A, ANP32B, ANP32E, ANXA11, ANXA2, AP1B1, AP1M1, APMAP, APOBEC3D, ARAF, ARCN1, ARF3, ARF4, ARF5, ARHGDIA, ARHGEF2, ARL1, ARMC8, ARMCX3, ARPC1A, ARPC2, ARPC3, ARPC4, ARPC5, ARPC5L, ASNS, ASRGL1, ATAD3A, ATAD3B, ATG3, ATG7, ATP1A1, ATP1B3, ATP2A2, ATP5F1A, ATP5F1B, ATP5F1C, ATP5F1D, ATP5PB, ATP5PD, ATP5PO, ATP6V1A, ATRIP, ATXN10, ATXN2L, AUP1, AURKA, BAG2, BAG5, BCAT1, BCCIP, BIN3, BKGD, BMP15, BOLA2, BPNT1, BRIX1, BSG, BTF3, BUB3, BZW1, BZW2, C1QBP, C1orf35, C2orf69, CACYBP, CAD, CALM1, CALML5, CALU, CAMK2D, CAND1, CANX, CAPNS1, CAPZA1, CAPZA2, CAPZB, CARM1, CARNMT1, CARS1, CASP14, CASP6, CBR4, CBS, CBX3, CCDC47, CCNB1, CCNH, CCS, CCT2, CCT3, CCT4, CCT5, CCT6A, CCT7, CCT8, CD2AP, CDC37, CDC45, CDK1, CDK2, CDK4, CDK5, CDK7, CDK9, CDKN2A, CENPM, CEP290, CFAP20, CFL1, CHCHD3, CHMP1A, CHORDC1, CHTOP, CHUK, CIAO3, CIAPIN1, CIBAR2, CKB, CLN6, CLNS1A, CLTC, CMAS, CMBL, CMTR1, CNIH4, CNN3, CNP, CNTNAP4, COA7, COASY, COPS2, COPS3, COPS4, COPS5, COPS6, COPS7B, COPS8, COQ8A, CORO1C, COX17, CP, CPNE8, CPOX, CPPED1, CPSF3, CPVL, CREB3L4, CRKL, CS, CSE1L, CSK, CSNK1E, CSNK2A1, CSNK2B, CSRP2, CSTB, CTBP1, CTBP2, CTNND1, CTPS1, CTPS2, CTTN, CUL5, CXorf38, CYB5R3, CYC1, CYFIP1, DAP3, DARS1, DBNL, DCAF7, DCD, DCTN2, DCTPP1, DCXR, DDB1, DDOST, DDX1, DDX17, DDX18, DDX21, DDX39A, DDX3X, DDX47, DDX5, DDX59, DDX6, DECR2, DEK, DENR, DERA, DFFA, DHRS7B, DHX15, DHX9, DICER1, DKC1, DLG1, DLG3, DLST, DNAJA1, DNAJA2, DNAJA4, DNAJB11, DNAJB12, DNAJB6, DNAJC10, DNAJC7, DNAJC9, DNPEP, DOCK7, DPM1, DPYSL2, DRG1, DSG1, DSP, DUSP3, DUT, DYNLL1, ECHS1, ECI2, EDC3, EEF1A1, EEF1B2, EEF1D, EEF1E1, EEF1G, EEF2, EGLN1, EIF2B1, EIF2B3, EIF2S1, EIF2S3, EIF3G, EIF3I, EIF3J, EIF3L, EIF4A1, EIF4A3, EIF4B, EIF4E, EIF4E2, EIF5A, EIF6, ELAVL1, ELL, ELOB, ELOC, ELP3, ELP4, ELP5, ELP6, EMD, ENO1, EPRS1, ERAL1, ERI3, ERLIN1, ERLIN2, ERP44, ETF1, EWSR1, EXOSC2, EXOSC3, EXOSC4, EXOSC6, EXOSC7, EXOSC8, EXOSC9, FABP5, FAF2, FAH, FAM169A, FARS2, FARSA, FARSB, FASN, FBL, FBXO22, FECH, FHL1, FKBP8, FLAD1, FLG2, FLII, FLYWCH2, FN3KRP, FRK, FTO, FUBP3, FUS, FXR1, G3BP2, G6PD, GALK1, GAPDH, GARS1, GART, GATD3, GCAT, GCLC, GCLM, GDI2, GFPT1, GGH, GHDC, GID8, GLO1, GLRX, GLRX3, GLRX5, GLUD1, GLUL, GMDS, GMPS, GNAS, GNB1, GNB1L, GNL3, GNPNAT1, GPD2, GPHN, GPS1, GPX1, GPX4, GRB2, GRHPR, GRWD1, GSPT1, GSR, GSTM2, GSTM3, GSTP1, GTF2I, GTPBP4, H1-0, H1-10, H1-2, H2AC20, H2BC18, H2BC21, H3-3A, H3-7, H4C1, HACD3, HACL1, HADHA, HADHB, HAGH, HAS1, HAT1, HBS1L, HCCS, HCFC1, HDAC2, HDAC6, HDGF, HDHD2, HDHD3, HDHD5, HEATR3, HELZ2, HIGD1A, HLA-B, HMCES, HMGCL, HNRNPA0, HNRNPA1, HNRNPA2B1, HNRNPA3, HNRNPAB, HNRNPC, HNRNPD, HNRNPDL, HNRNPF, HNRNPH1, HNRNPH2, HNRNPH3, HNRNPK, HNRNPL, HNRNPLL, HNRNPM, HNRNPR, HNRNPU, HNRNPUL1, HPRT1, HRNR, HSD17B10, HSD17B12, HSD17B8, HSDL2, HSP90AA1, HSP90AB1, HSPA14, HSPA1A, HSPA4, HSPA4L, HSPA5, HSPA8, HSPA9, HSPBP1, HSPD1, HSPH1, HYPK, IAH1, IARS1, IBA57, IDE, IDH3B, IFIT1, IGF2BP1, IGF2BP3, IKBKG, ILF2, ILF3, ILKAP, IMMT, IMPDH2, INPP4A, INPP5K, IPO5, IPO7, IPO9, IRAK1, IRS2, IRS4, ISOC1, ISOC2, ISYNA1, ITPA, IVNS1ABP, JPT2, KARS1, KAT8, KBTBD3, KCTD6, KHDRBS1, KHSRP, KIF2A, KIF2C, KIF5B, KLK11, KPNA2, KPNA3, KPNA6, KPNB1, LACTB2, LANCL1, LANCL2, LARP1, LARP1B, LARP7, LARS1, LBR, LCK, LDHA, LDHB, LETM1, LIN7A, LIN7C, LMNB1, LMNB2, LRRC1, LRRC40, LRRC47, LRRC59, LRRFIP1, LSM12, LSM14A, LUC7L2, LYAR, LYPLA2, LYPLAL1, MACROH2A1, MAD2L1, MAEA, MAGED1, MAGED2, MAIP1, MAP1B, MAP2K3, MAP2K4, MAP4, MAPK1, MAPK14, MAPK1IP1L, MAPK6, MAPK9, MAPKAPK2, MAPRE1, MARCKS, MARCKSL1, MARS1, MAT2A, MAT2B, MATR3, MAVS, MAZ, MCCC2, MCM3, MCM5, MCM7, MCMBP, MCTS1, MDH1, MDH2, METAP1D, METTL2B, MGST3, MIF, MINDY3, MOCS2, MOGS, MPG, MPP1, MRPL39, MRPS22, MRPS27, MRPS28, MRPS34, MRPS7, MT-CO2, MTAP, MTCH2, MTDH, MTHFD1, MTHFD1L, MTPN, MTREX, MTX3, MVB12A, MVD, MYBBP1A, MYH9, MYL12B, MYL6, MYLK3, NAA10, NAA30, NACA, NADK2, NAE1, NAMPT, NANP, NAP1L1, NAP1L4, NASP, NCAPH, NCBP2, NCKAP1, NDUFS2, NDUFS3, NEK9, NELFB, NFU1, NHERF2, NHLRC2, NIT1, NLE1, NME1, NME2, NONO, NOP56, NOP58, NOSIP, NPM1, NPM3, NRDC, NSUN2, NT5DC1, NT5DC2, NTMT1, NTPCR, NUBP1, NUBP2, NUCLEOLIN, NUDC, NUDT10, NUDT15, NUDT16L1, NUP155, NUP43, NUP50, NVL, OCIAD1, OGT, OLA1, OPA1, OSBPL11, OSBPL9, OSGEP, OTUB1, OTULIN, P4HB, PAAF1, PABPC1, PABPC4, PABPN1, PAICS, PALLD, PALS2, PANK4, PAPSS1, PARK7, PARP1, PARS2, PAWR, PAXX, PBDC1, PBK, PCBP1, PCBP2, PCLO, PCMT1, PCNA, PCYT1A, PDCD2L, PDCD6, PDCD6IP, PDE12, PDHA1, PDHB, PDIA3, PDIA6, PDK3, PEF1, PELO, PEPD, PEX19, PFDN2, PFKFB3, PFN1, PFN2, PGAM5, PGK2, PGLS, PGM3, PGP, PGRMC1, PHAX, PHB1, PHB2, PHGDH, PICALM, PIEZO2, PITHD1, PITPNB, PKM, PLAA, PLBD2, PLCH1, PLIN3, PLK1, PLPBP, PLS3, PM20D2, PML, PMM2, PMPCB, PNPO, POLDIP2, POLDIP3, POLR1C, POLR2H, PPA1, PPA2, PPARA, PPAT, PPIA, PPIF, PPIH, PPM1G, PPP1CB, PPP1CC, PPP2CB, PPP2R1A, PPP2R2A, PPP5C, PPP6C, PPP6R1, PPP6R2, PPP6R3, PRDX1, PRDX2, PRDX3, PRDX4, PRDX6, PRIM1, PRIM2, PRKACA, PRKAG1, PRKAR2A, PRKDC, PRMT1, PRMT3, PRMT5, PRPF19, PRPS1, PRPS2, PRPSAP1, PRPSAP2, PRSS1, PRTFDC1, PSIP1, PSMA1, PSMA2, PSMA3, PSMA4, PSMA5, PSMA6, PSMA7, PSMB1, PSMB2, PSMB5, PSMB6, PSMB7, PSMC1, PSMC2, PSMC3, PSMC3IP, PSMC4, PSMC5, PSMC6, PSMD10, PSMD11, PSMD13, PSMD14, PSMD2, PSMD3, PSMD7, PSMD8, PSMD9, PSME1, PSME2, PSME3, PSMG1, PTBP1, PTBP2, PTER, PTGES3, PTPN1, PTPN11, PUF60, PURA, PYCR3, QARS1, QTRT1, QTRT2, RAB10, RAB11A, RAB14, RAB15, RAB18, RAB1A, RAB35, RAB5C, RAB8A, RABGGTB, RACK1, RAD51C, RAE1, RALY, RAN, RANBP1, RANBP3, RAP1B, RARS1, RASSF8, RBBP4, RBBP7, RBM10, RBM17, RBM22, RBM39, RBM4, RBMX, RCC1, RCC2, RCN1, RCN2, RECQL, RELA, REV1, REXO2, RFC2, RFC3, RFC4, RFC5, RHOT1, RHOT2, RIOX2, RLIG1, RNF114, RNF126, RNH1, RNPEP, RPIA, RPL10, RPL10A, RPL11, RPL12, RPL13, RPL13A, RPL14, RPL15, RPL17, RPL18, RPL18A, RPL21, RPL22L1, RPL23, RPL23A, RPL24, RPL26, RPL27, RPL27A, RPL28, RPL29, RPL3, RPL30, RPL31, RPL32, RPL34, RPL35, RPL35A, RPL36, RPL37A, RPL38, RPL4, RPL5, RPL6, RPL7, RPL7A, RPL8, RPL9, RPLP0, RPLP2, RPN1, RPN2, RPP30, RPP40, RPRD1A, RPS10, RPS11, RPS12, RPS13, RPS14, RPS15, RPS15A, RPS16, RPS17, RPS18, RPS19, RPS2, RPS20, RPS23, RPS24, RPS25, RPS27, RPS27L, RPS3, RPS3A, RPS4X, RPS5, RPS6, RPS7, RPS8, RPS9, RPSA, RRAGC, RRM1, RRM2, RRM2B, RTCA, RTCB, RTF2, RTN4, RTRAF, RUVBL1, RUVBL2, S100A9, SAMHD1, SAMM50, SARS2, SCLY, SCO1, SCO2, SDE2, SDHA, SDHB, SEC22B, SEC23A, SEC23B, SEC24B, SEC24C, SEC61A1, SEC61B, SELENBP1, SEPTIN11, SEPTIN2, SEPTIN7, SEPTIN9, SERBP1, SERPINB1, SERPINB6, SERPINH1, SET, SETX, SF1, SF3B1, SF3B2, SF3B3, SF3B4, SF3B6, SFXN1, SFXN4, SGPL1, SH3GL1, SH3GLB1, SHCBP1, SHROOM3, SIGMAR1, SIRT2, SKIC8, SKP1, SLC16A1, SLC1A5, SLC25A1, SLC25A10, SLC25A11, SLC25A12, SLC25A13, SLC25A18, SLC25A3, SLC25A4, SLC25A5, SLC25A6, SLC3A2, SMAD2, SMAP1, SMC3, SMC4, SMN1, SMNDC1, SMYD5, SNRPA, SNRPA1, SNRPB, SNRPD1, SNRPD2, SNRPD3, SNRPF, SNUPN, SNW1, SNX1, SNX2, SNX27, SNX5, SNX6, SOD1, SPAG7, SPC24, SPCS2, SQSTM1, SRM, SRP14, SRP19, SRP68, SRP72, SRP9, SRPK1, SRPRA, SRPRB, SRRT, SRSF1, SRSF2, SRSF3, SRSF5, SRSF7, SRSF9, SSB, SSBP1, SSR1, SSR4, SSRP1, STARD7, STAT1, STAU1, STK39, STOML2, STRAP, STUB1, SUB1, SUGT1, SUN2, SUPT4H1, SUPT5H, SYNCRIP, TAGLN2, TARDBP, TARS2, TBC1D15, TBCB, TCEAL4, TCP1, TDP2, TECR, TES, TFAM, THOC3, THUMPD3, TIGAR, TIMM50, TIPRL, TK1, TKT, TMCO1, TMED10, TMED2, TMED9, TMEM43, TMLHE, TMOD1, TMOD3, TMPO, TOMM22, TOP1, TOP2A, TP53, TPI1, TPM1, TPM3, TPM4, TRA2B, TRAF2, TRAP1, TRIM25, TRIM28, TRIM65, TRIM9, TRIP13, TRIR, TRMT10C, TRMT112, TRMT1L, TRMT6, TRMT61A, TRNT1, TSEN34, TSG101, TSN, TSNAX, TTC4, TTLL12, TTN, TTR, TUBA1A, TUBA1C, TUBA4A, TUBA4B, TUBAL3, TUBB, TUBB2A, TUBB2B, TUBB3, TUBB4A, TUBB4B, TUBB6, TUBG1, TUFM, TWF1, TXLNA, TXN, TXNDC5, U2AF1, U2AF2, UBA1, UBA3, UBA52, UBA6, UBE2D3, UBE2L3, UBE2L6, UBE2M, UBE2NL, UBE2R2, UBLCP1, UBR1, UCHL1, UCK2, UEVLD, UFC1, UFSP2, UMPS, UPP1, UQCRC2, USP10, USP5, VAPA, VAPB, VBP1, VCP, VDAC1, VDAC2, VDAC3, VIM, VPS28, VPS29, VPS35, VPS4B, VTA1, VTN, WASF1, WBP2, WDR26, WDR45B, WDR73, WDR77, WDR82, XPNPEP3, XPO1, XPOT, XRCC5, XRCC6, XRN2, YBX1, YEATS4, YJU2, YRDC, YTHDF2, YTHDF3, YWHAB, YWHAE, YWHAG, YWHAH, YWHAQ, YWHAZ, ZC3H15, ZC3HAV1, ZC3HAV1L, ZNF207, ZNG1B, ZW10, ZWILCH
Column: 12967_2026_8481_MOESM4_ESM.xlsx-Table_S4-Gene_name

Paper: PMC13505093
